Paper: PMC8261504 (part 139 of 183)
Source: Rummagene, which extracts columns of genes from supplementary tables. Genes are given as human symbols even where the study used another organism, and not in the table's order.

Column: ADVS-8-2101458-s006.xlsx-S_Table_8_1_TCGA-Unnamed_193
Caption: Supporting Table 8.1  Click here for additional data file
Genes (592): ABCG1, ABHD11, ABHD12, ABHD5, ABLIM3, ACOT13, ACOT9, ACTR3B, ADA, ADAM17, ADGRE1, ADGRG1, ADGRL4, ADPRM, AFF3, AFM, AGA, AGAP1, AGPS, AK5, AKAP12, AKR1D1, ALDH1A1, ALDH1A3, ALKBH2, AMPD1, ANKRD10, ANKRD26, ANKZF1, ANXA4, AP1S2, APOBEC3B, APOD, APOL2, AQP7, ARFGEF1, ARHGAP5, ARL6IP6, ARPC1B, ARPC2, ASB16, ASB2, ATF7, ATP1B1, AXL, B4GALT6, BANK1, BASP1, BCAT2, BCL2L1, BCOR, BEX2, BIRC5, BLM, BMP8B, BPNT2, BRIP1, BTAF1, BTBD8, C11orf96, C1D, CA4, CABCOCO1, CACNA1G, CALML6, CAMP, CAVIN1, CBARP, CBFA2T2, CBX1, CBX7, CCDC33, CCDC80, CCN4, CCNA2, CD4, CD59, CD79A, CD9, CD96, CDC37, CDH2, CDK1, CELA2B, CEND1, CENPI, CETN2, CFAP69, CFAP96, CFL2, CHKA, CHST2, CITED2, CLASRP, CLDN7, CLIP4, CNKSR3, COCH, COL17A1, COL1A2, COPB2, COX7A2, CPEB4, CPM, CREG1, CRIM1, CSF1, CSRNP3, CSRP2, CST7, CTDSPL2, CTIF, CTSO, CTSS, CTSZ, CUL1, CUTC, CXCL12, CXCR4, CYB5R2, CYB5R3, CYC1, CYGB, CYP24A1, CZIB, DAP, DAXX, DBNDD1, DBNDD2, DCTPP1, DDIT4, DDX27, DGKI, DIS3L, DKK1, DLGAP5, DNAJC5, DNAJC6, DPYSL3, DPYSL4, DRC8, DSCC1, DSP, DTD2, DTL, DUSP7, E2F1, EDN2, ELAVL1, ENPP2, ENPP7, EPB42, EPO, EPRS1, EPSTI1, ETFDH, EVI2A, EYA1, F12, F3, F5, FAIM, FAM111A, FBXO15, FBXO32, FBXO9, FCGR2A, FCGR2B, FERMT2, FGF18, FH, FHOD1, FKBP2, FLOT1, FLRT1, FNBP4, FNDC3A, FOS, FRMD4A, FSTL3, FTSJ1, GADD45B, GART, GBP1, GCH1, GEMIN6, GFRA4, GGH, GINS3, GLCCI1, GNG2, GNMT, GOLGA4, GON7, GP1BA, GPR137B, GPRC5A, GPS1, GRK4, GRK6, GSR, GTPBP8, H3C6, H3C8, H4C12, H4C14, HBE1, HCLS1, HELLS, HES7, HEXA, HLA-G, HMG20B, HMGCR, HNRNPH2, HOXB13, HOXB5, HOXC5, HP1BP3, HPD, HPN, HSPA2, HTR4, HUWE1, HYI, IFFO2, IFIH1, IFNA5, IFNB1, IFT80, IGLL5, IGSF23, IGSF8, IL11, IL12RB2, IL21R, IL2RA, IMMT, INPP1, INPP5A, INS, INSIG2, INSM2, IPO5, IQGAP2, IRAK1, ITGB1, ITGB4, ITGB7, ITM2A, ITPKA, JUND, KALRN, KAT2B, KCNN3, KCTD12, KIF11, KIF18A, KIF2C, KLF7, KLHL30, KLHL7, KLRK1, KMT2A, KRT34, KRT7, KRT81, KYNU, L3MBTL1, LAMC2, LAT2, LEMD1, LEP, LIFR, LIPA, LMBRD2, LMO4, LOXL2, LPIN1, LRRK1, LTA, LTV1, LYRM2, LYSMD2, MACROH2A1, MAGED1, MAN2A1, MANSC1, MAOA, MAP2K1, MAP7D1, MAPRE3, MARCO, MBNL3, MCHR2, MDN1, MED13L, MEGF9, MFN2, MLLT11, MLPH, MNT, MOB4, MORF4L2, MPHOSPH8, MTOR, MYBL2, MYH10, MYH11, MYL4, MYL9, MYO1E, MYO3A, MYO7A, N4BP1, NAB1, NALF1, NAMPT, NASP, NCALD, NCK1, NCOA2, NDC80, NDUFA1, NDUFB2, NECTIN1, NEFL, NEURL2, NEUROD4, NF1, NGF, NIPAL3, NME8, NMT2, NOL7, NPB, NPHP1, NPR2, NR2C1, NRAP, NREP, NRG2, NT5DC1, NTAN1, NTHL1, NTRK3, NUCB1, NUCLEOLIN, NUMA1, NUP214, NUPR1, NXF1, OAT, ODC1, OGFOD2, OLFM1, OPTN, OR1J1, OR56B4, OR5M10, OR8U1, OSBPL10, OSMR, P2RY2, P3H4, PALS1, PARP12, PBX1, PDE4A, PDE7A, PDE9A, PDXDC1, PGAP1, PHB2, PI3, PIAS3, PIAS4, PIGT, PIK3C2A, PIK3CD, PIPOX, PITRM1, PKD1, PKP4, PLA2G12A, PLCB3, PLCL2, PLK1, PLOD2, PLPP3, PLXNB2, PLXNB3, POLA1, POLE2, POLR1D, POLR1G, POLR3B, POLR3F, POR, PPIF, PPL, PPM1H, PPOX, PPP1R11, PPP1R16B, PPP1R3C, PPP2R2A, PQBP1, PRC1, PRKD2, PROK2, PRSS12, PSD3, PSMC3, PSMD11, PSMD14, PTGER4, PTP4A1, PTPN18, PTTG1IP, QRFPR, RAB11A, RAB24, RAB40B, RAB5B, RALGAPA2, RALGDS, RARA, RASD1, RASGEF1A, RBM27, RCAN1, RCN2, RGS9BP, RHOA, RHOB, RNF144B, RNF167, RNF19B, RPL23, RPL31, RPL32, RPL37A, RPS27, RPS9, RRP9, RTN4, S100A10, S100A12, S100A16, SACK1H, SAMD4A, SAMD4B, SAXO1, SBF2, SCD, SCHIP1, SCML1, SDHD, SDK2, SEMA3B, SEMA5A, SERINC5, SERPINF1, SETDB1, SGPL1, SGTA, SHCBP1, SHMT2, SHTN1, SKA2, SKP2, SLC17A1, SLC20A1, SLC28A1, SLC28A3, SLC35G2, SLC47A1, SLC4A7, SLCO1A2, SLFN11, SMAP2, SMG7, SMOC2, SNAPIN, SNRPA, SNRPC, SNX16, SOS1, SOX10, SOX4, SP100, SPATA24, SPATA2L, SPNS2, SPRR1A, SPTLC1, SRC, SREBF1, SRGN, SRSF1, SRSF3, SSPN, SSR1, SSR4, SSRP1, ST3GAL1, ST7, ST8SIA4, STEAP1, STRN3, STX16, SULT2B1, SYNJ1, SYT1, SYT11, TAF1D, TBX15, TC2N, TCEA2, TCF19, TCF7L1, TCF7L2, TEAD1, TES, TFPI2, TGFB3, TGFBR3, TH, TIAM1, TIMELESS, TIPARP, TK1, TK2, TLE2, TMED10, TMED4, TMEM184C, TMOD2, TMT1A, TNC, TNFSF9, TOMM70, TOP2A, TP53BP2, TRAK1, TRIM31, TRIP13, TSLIG3B, TSPAN1, TSPAN6, TTYH1, TUBA4B, TUBB, TUBB2A, TWSG1, TXNIP, TYMS, TYW5, UBE2G2, UCKL1, UFSP2, USP14, VAMP7, VCL, VEGFA, VEPH1, VIPR1, VPS4B, VPS72, VWA2, VWA5A, WASHC3, WDR46, WFS1, WNT2, WNT5A, XRCC1, YIPF1, YWHAH, YWHAZ, ZBTB7B, ZEB2, ZFYVE16, ZIC1, ZNF146, ZNF529, ZNF555, ZNF574, ZNF600, ZNF653, ZXDC

Column: ADVS-8-2101458-s006.xlsx-S_Table_8_1_TCGA-Unnamed_194
Caption: Supporting Table 8.1  Click here for additional data file
Genes (596): ABCA3, ABCC11, ABCE1, ACADM, ACER3, ACOX2, ACP1, ACSBG1, ACSL1, ADAM12, ADAM18, ADAM8, ADCY4, ADCY5, ADGRA3, ADH4, ADISSP, ADRA2A, AFF4, AGRN, AK4, AKAP9, AKT3, ALDH1A1, ALDH5A1, ALDH7A1, ALDOC, AMBP, AMBRA1, ANKRD46, ANKRD54, ANLN, ANP32E, ANXA2, AP2A2, AP4M1, APOBEC3B, APOO, AQP9, ARF4, ARSL, ASMTL, AURKB, B4GALT5, B9D1, BAMBI, BBS2, BBS4, BCL10, BCL2A1, BCL2L12, BHLHE40, BIRC2, BMP7, BMP8B, BMPR1A, BTBD1, C10orf88, C19orf53, C1orf116, C2CD2, C2orf72, C3orf52, C8orf82, CABYR, CAMKK1, CAT, CBFB, CBS, CCDC91, CCL26, CCNA1, CCNB1, CCNB2, CCT6A, CD14, CD200, CD48, CD81, CDC20, CDC34, CDC50B, CDH4, CEACAM1, CEP19, CETN2, CETN3, CFB, CFDP1, CFHR5, CFL2, CHD1, CHD2, CHPT1, CHRNE, CHTOP, CIAO2A, CKAP4, CLEC7A, CLIP1, CLSTN1, CLTA, CLTCL1, CNBD2, CNNM3, CNOT4, COL1A1, COL4A1, COMT, COPS3, COQ10B, COX11, CPD, CPSF4, CRIP1, CRIP2, CRYAB, CSF3, CTBP2, CTCF, CTSB, CTSC, CUL5, CXCR5, CYBRD1, CYP27B1, CYP2E1, CYP4F22, DAAM1, DAP3, DDIT3, DDX20, DECR2, DEFB135, DGCR6, DLGAP5, DLX2, DMRT1, DMXL2, DNAJA1, DNAJA4, DNAJB2, DNAJB4, DNAJC27, DNTT, DOK7, DPYS, DSCC1, DUSP6, ECHDC2, EDIL3, EEA1, EEF1B2, EEF2, EGR1, EID2, EIF3B, EIF5A, ELOB, ENPEP, ENTPD1, ETNK1, EXO1, F2RL1, F2RL2, F2RL3, F3, FABP1, FADD, FAM110B, FAM135A, FANCL, FAXDC2, FCGR3A, FGF7, FGFRL1, FLVCR2, FN3K, FNDC3B, FNTA, FOCAD, FOSB, FOXA1, FOXC1, FUBP1, FUS, FXYD5, FYB1, FYN, GAD2, GALR3, GAST, GATAD1, GCDH, GCH1, GDA, GDF15, GGCX, GIMAP4, GINS1, GLRB, GNAQ, GNGT1, GON7, GPR155, GPR88, GPSM3, GPX4, GSDME, H1-10, H2BC12, H3-3B, H4C11, HAUS7, HBD, HBEGF, HDAC5, HEATR6, HEG1, HMCN1, HMMR, HOXA4, HOXC4, HOXC5, HOXD12, HPCAL1, HSPBAP1, HSPD1, HTR5A, HTRA3, ICAM2, ID2, IDH3B, IFIT1, IFITM2, IGDCC4, IGFBP4, IGSF3, IL10RB, IL11RA, IL12A, IL20, INPP5E, INTS2, IRX3, ITCH, ITGA2B, ITGA3, JPH3, KCNK1, KCNK10, KCTD10, KCTD17, KHSRP, KIAA1755, KIF11, KIT, KLHL5, KNTC1, KRT10, KRT19, KRT5, KRTAP4-9, LACC1, LAD1, LAMA4, LAMC1, LBP, LDLRAD4, LIN37, LIPT1, LNPK, LPL, LRRC43, LSS, LYAR, LYSET, LYSMD2, MAGOH, MAP2K2, MAP2K3, MAP4K4, MAPK1, MAPK1IP1L, MARCKS, MB, MBIP, MBOAT2, MCHR2, MCM6, MCOLN3, ME1, ME2, MECOM, MED24, MEDAG, MET, METAP1, METTL9, MICAL2, MKI67, MMP2, MPZL1, MRGPRF, MRPL37, MRPS5, MRTO4, MSH4, MSH6, MT1F, MTAP, MTCH1, MUC1, MUC15, MVP, MXI1, MYB, MYD88, MYL11, MYL4, MYL6, MYLK, MYO10, MYRF, N4BP1, NARF, NAT9, NBN, NCF1, NCOA3, NCOA7, NDC80, NDFIP2, NDUFAF8, NEIL3, NELFE, NEMP1, NET1, NID2, NONO, NR4A1, NR4A3, NREP, NTAQ1, NTRK2, NUCB1, OCA2, ODAD3, OGA, OGFR, OIP5, OR1B1, OR4C16, OR5L2, OR6M1, ORC6, OSBPL3, OSMR, OTUB2, OXCT1, P2RY4, PAAF1, PARD3, PBXIP1, PCDH17, PCLAF, PCMTD2, PCNP, PCSK6, PDE1A, PDE5A, PDIA4, PDLIM1, PER2, PEX11B, PFKM, PFN2, PGAM1, PHF3, PHGDH, PHKA1, PLAC8, PLCB1, PLEKHB2, PLK2, PLOD3, PLPP3, PLSCR3, PLXND1, PMF1, PMP22, POLA2, PPARD, PPM1K, PPP1R3C, PPP2R5A, PRCC, PRDX1, PRDX5, PRKCSH, PROK1, PRPF4, PRSS33, PRTN3, PSAT1, PSEN2, PSMC4, PSRC1, PTCH1, PTH1R, PTK6, PTN, PTPN12, PTPN22, PTPRE, PTPRN, QRICH2, QTMAN, RAB38, RABEP1, RABGAP1L, RAD18, RAF1, RANBP1, RASSF5, RBM15B, RBM41, RBMS1, RC3H1, RCAN2, RECQL5, RGS17, RHOA, RHOBTB3, RIN3, RLN1, RMDN1, RNF17, RNF19B, RNF216, RNF32, RNF41, RPF2, RPL23, RPL34, RPS10, RPS27L, RPTN, RRP12, RUFY2, RUVBL1, RXRA, S100A3, SAE1, SAT1, SBK1, SCAP, SCNN1G, SDHC, SEC61B, SELE, SELENOH, SELENOP, SEMA7A, SERPINA3, SERPINB1, SERPINB5, SERTAD3, SERTM1, SETBP1, SGO1, SH3BGRL2, SH3BP4, SKIL, SLA, SLC14A1, SLC1A4, SLC25A47, SLC26A11, SLC27A3, SLC34A1, SLC38A6, SLC38A9, SLC39A14, SMARCC1, SMC1A, SOCS2, SORBS2, SOX10, SPC25, SPCS2, SPCS3, SPEG, SPIB, SPIRE1, SPRED2, SRGAP2C, SRRM1, SRSF5, SRSF8, SSX1, ST3GAL2, ST6GAL1, ST8SIA4, STAT3, STAT6, STIL, STRAP, STT3A, SULT2B1, SUPT20H, SUPV3L1, SYNGR1, SYNJ2, SYT2, TARDBP, TBC1D5, TBC1D8B, TCAP, TENM1, TESMIN, TEX13B, TFAP2A, THBS1, TIMP1, TLCD4, TLE1, TLN1, TM4SF1, TMED3, TMEM125, TMEM126A, TMEM144, TMEM158, TMEM209, TMEM47, TMIE, TMPO, TMSB10, TMTC1, TNFSF9, TNS1, TOMM5, TOMM70, TOR1AIP1, TOR3A, TPD52, TPH1, TPR, TPST1, TPST2, TRAF1, TRAF6, TRAK2, TRAM2, TREM1, TRIB3, TRIM24, TRIM63, TRPC1, TSPAN31, TSPAN32, TSPO, TTLL11, TUBA1C, TUBA4A, TUBB2A, TUBD1, TWF1, TXN, UBE2V2, UCK2, UFD1, UNG, UROS, USP34, VANGL2, VAPA, VAV3, VPS13A, VSTM4, VWA3A, WDR47, WIPF2, WNT11, WTAP, ZBTB38, ZFP42, ZFYVE16, ZHX3, ZMYM6, ZNF106, ZNF182, ZNF250, ZNF273, ZNF639

Column: ADVS-8-2101458-s006.xlsx-S_Table_8_1_TCGA-Unnamed_195
Caption: Supporting Table 8.1  Click here for additional data file
Genes (588): AAAS, ABCA3, ABCC6, ACER2, ACTL6A, ACTN2, ADAM10, ADAM19, ADAMTS15, ADAP1, ADAR, ADGRB1, ADGRE1, ADK, ADNP, ADORA3, AFM, AFTPH, AGPAT3, AGTPBP1, AGTR1, AHR, AKT2, ALAD, ALAS2, ALDH3A2, ALPK2, ALYREF, AMPD2, AMY2A, ANAPC5, ANKRD11, ANKRD24, ANKRD28, ANKRD36B, ANKZF1, ANP32B, ANXA10, ANXA5, AP1G2, AP4M1, APBB1IP, API5, APP, ARFGEF1, ARFGEF3, ARHGAP26, ARHGDIB, ARID5A, ARL6IP1, ARMH4, ARRB1, ARSF, ARSI, ATP5IF1, ATP7A, AUH, AUTS2, AXIN2, AXL, B3GALNT1, B4GALT6, BATF3, BBLN, BCLAF1, BCOR, BFAR, BIRC3, BIRC5, BLTP1, BNC1, BOD1L1, BRCA1, BRD2, C14orf119, C1RL, C4orf46, CA8, CAB39L, CACFD1, CALM1, CASR, CBFB, CBR3, CBX1, CCDC149, CCL4, CCN4, CCN5, CCNA2, CCNB1, CCR7, CD200, CD24, CD40, CD48, CD72, CDC20, CDC42BPA, CDCA8, CDR2L, CDS1, CEACAM3, CFAP69, CFL2, CFLAR, CGN, CHAF1A, CHRNA6, CHUK, CKS2, CLIP3, CLMN, CLTB, CMKLR2, CNNM2, CNTLN, COL11A1, COL23A1, COL4A2, COL4A3, COL6A2, COL7A1, COL8A2, COMMD10, COX7B, CPA3, CPNE2, CPVL, CREBZF, CSDC2, CSN1S1, CTDSPL, CTSH, CTSZ, CUL1, CXCL10, CXCL11, CXCL12, CYB5B, CYCS, CYP1A1, CYP2J2, DBX2, DEFB136, DEPTOR, DGKI, DGUOK, DIAPH2, DIPK1A, DLX4, DMGDH, DNAJA1, DNAJC19, DNM1, DPYS, DTYMK, DUSP7, ECI1, ECT2, EEF2K, EGLN1, EGR4, EIF2S2, EIF3H, ELK3, ELMO1, EMC2, EMC8, ENAH, ENC1, ENPP2, ENPP5, EPHB1, ERI1, EXOSC4, EXTL3, FABP3, FABP7, FADS3, FAM107A, FAM110C, FAM131B, FAM184A, FBXL3, FBXL7, FBXW11, FCGR2B, FGA, FKBP11, FLNC, FNDC5, FOS, FOSL2, FOXC1, FOXD3, FOXL2, FOXM1, FRAT2, FSCN1, FST, FUT3, FXYD5, FZR1, GABARAPL1, GABBR2, GABRA1, GADD45A, GAS6, GBP1, GCNT2, GCSH, GDF2, GIPC1, GLUL, GLYR1, GM2A, GMNN, GMPPA, GNA13, GNB5, GNG2, GNL3, GP1BB, GPRIN2, GPT, GRB2, GRK5, GSTCD, GYS1, H3-3B, H4C3, HACD2, HACD3, HAGH, HAPLN1, HBG1, HENMT1, HLA-DRA, HMBS, HNF1B, HNRNPAB, HNRNPD, HOMER3, HOPX, HOXA5, HRAS, HRCT1, HSPA13, HSPG2, HTR6, IARS2, ICE2, IFITM2, IFNL1, IFT25, IGFBP3, IGFBP4, IGSF6, IL12A, IL12B, INPP4B, INPP5E, INTS7, INVS, ISCU, ITGB3, ITPR2, IVNS1ABP, KALRN, KANK3, KBTBD8, KCNK10, KDM5B, KLF4, KLF5, KLF6, KLHL12, KLHL13, KLHL21, KLHL24, KNSTRN, KPNA4, KRTCAP2, KYNU, LAMB1, LAMB3, LAMP2, LAMP3, LAPTM4A, LARP4B, LHPP, LIPA, LMO1, LNP1, LPAR1, LPP, LRFN5, LRRC59, LTAP1, LUZP1, MAN2B1, MAP2K6, MAP3K12, MAP3K14, MAPK13, MAPK8, MARVELD2, MAVS, MCEE, MCHR2, MCM2, MDH1B, MED12, MEF2C, MFNG, MFSD6, MGAT4A, MGLL, MGST1, MINK1, MIOS, MITF, MRC2, MRPL22, MRPL35, MS4A7, MT3, MUC4, MX1, MXRA8, MYC, MYL12B, MYO10, MYO1B, MYO5A, MYOC, NAF1, NARF, NBL1, NCALD, NCAM1, NCEH1, NCOA1, NCOA3, NDC1, NDUFA13, NECTIN4, NEFH, NFIL3, NHSL3, NID1, NISCH, NNT, NOCT, NOL6, NPAS2, NPAT, NR0B1, NR1H3, NRG1, NTSR1, NUP160, OCEL1, OGT, OLFML3, OLIG2, OR1E1, OR2AG1, OR4C11, OR56B1, OR6X1, P2RY6, PAF1, PAK3, PAK6, PANK3, PBK, PCDHGC5, PCSK5, PDE8A, PDLIM1, PDLIM4, PDSS1, PDXP, PFKP, PGM3, PHF3, PHLDA2, PI4KB, PIGS, PIP4K2C, PIPOX, PITRM1, PKIA, PKP4, PLCG2, PLD3, PLEKHA2, PLPP3, PLPP4, PMAIP1, PMVK, PNP, POLR2F, POP1, POU2F3, POU4F1, PPARD, PPCDC, PPOX, PPP1R9A, PPP2R5B, PRKCE, PRKG2, PRLR, PROSER2, PRSS1, PRUNE1, PRXL2B, PSEN1, PSMA4, PSMB5, PSMC5, PTGDR2, PTH2, PTPRG, PURB, RAC2, RAPH1, RARA, RBBP9, RBM25, RELN, RENBP, RET, RFXANK, RGS2, RHD, RHOQ, RIDA, RIOK3, RMND5A, RMND5B, RNASE1, RNF182, RPL10L, RPL35A, RPS11, RRP9, RSBN1, RUBCN, RUNDC3B, S100A9, SAMD5, SAP18, SC5D, SCG3, SCN1A, SCOC, SDC1, SEC61A1, SEC61A2, SERBP1, SERPINC1, SFRP1, SIGIRR, SIM1, SIX4, SLC10A6, SLC18A1, SLC1A3, SLC1A5, SLC25A10, SLC25A5, SLC29A1, SLC2A1, SLC4A7, SLC7A11, SMARCAD1, SMC3, SMIM15, SOD3, SOX10, SP100, SP140L, SPHK1, SPOCK2, SPON1, SPPL2B, SPSB2, SPTLC1, SQOR, SRPX, SRSF12, SRSF3, SRSF7, ST3GAL3, STARD4, STAT5B, STC1, STRN, SULT1A1, SYF2, SYNGR2, TAF1, TAF15, TCF7L1, TCIRG1, TDP1, TEAD4, TELO2, TENM1, TENT4A, TENT5B, TFRC, TGFB2, TGFBI, TGFBR2, THAP4, TIAL1, TIPARP, TLNRD1, TM4SF1, TMEM126A, TMEM131, TMEM132D, TMEM232, TMEM62, TNFAIP3, TNFRSF12A, TNFRSF14, TNNT1, TOPBP1, TPO, TPP1, TPRKB, TRAK1, TRIM22, TRIO, TRIP12, TRMT10A, TRPC5, TSC22D3, TSC22D4, TTC13, TTC34, TTC38, TTI1, TTK, TTLL10, TUBB6, TUFT1, UCP1, UHMK1, UHRF1, UPP1, UQCC2, USF1, UTS2, VHL, VPREB3, VPS35L, VPS72, VWA3B, WAC, WDR12, WDR37, WDR4, XBP1, XPO1, XTBD1, YEATS2, YWHAE, ZC3H12D, ZFAND1, ZFYVE26, ZFYVE27, ZNF217, ZNF274, ZNF292, ZNF329, ZNF540, ZNF623, ZNF667, ZNF746, ZSCAN31, ZWILCH

Column: ADVS-8-2101458-s006.xlsx-S_Table_8_1_TCGA-Unnamed_196
Caption: Supporting Table 8.1  Click here for additional data file
Genes (585): AASS, ABAT, ABHD2, ACAD10, ACER2, ACHE, ACKR1, ACKR3, ACTG1, ACTRT3, ADAM2, ADAM9, ADAMTS17, ADAT1, AFF4, AGFG2, AHCYL1, AKAP12, AKR1B10, AKT1, ALKBH8, AMDHD2, ANGPT2, ANGPTL4, ANKRD13A, ANKRD37, ANXA5, AP2A2, APEX2, APOC1, APOL6, ARG2, ARHGAP19, ARHGAP31, ARHGEF10L, ARLN, ARPC4, ASAP1, ASGR1, ASPA, ASS1, ATP5MC1, ATP6V0A1, ATP7B, ATP9B, ATXN1, AZGP1, B4GALT4, BBS5, BCAM, BCL2L1, BCLAF1, BDNF, BICRA, BIRC3, BIRC5, BMAL1, BMP7, BNC1, BRAP, BRSK1, BRSK2, BTBD10, BTN2A2, BTN3A3, C6orf89, CACNG3, CAMSAP2, CANX, CAPG, CASTOR1, CCDC47, CCDC81, CCDC85B, CCDC88B, CCL2, CCNC, CCNK, CCT3, CCT6A, CD274, CD4, CD52, CDC25B, CDH4, CDK5, CEACAM5, CENPL, CEP350, CEP41, CES2, CFAP45, CHI3L2, CHRNA6, CHST2, CHST8, CIT, CITED2, CKS2, CLCA1, CLDN3, CLPB, CLTC, CLXN, COA4, COCH, COL12A1, COL17A1, COL1A1, COL5A3, COMMD10, COPS4, COTL1, COX5B, CRHBP, CRISP3, CSAD, CSF3R, CTHRC1, CTNNA3, CTPS1, CUL2, CWC22, CXCL1, CXCL10, CXCL6, CXCL8, CXCR4, CYB5B, CYBB, CYBRD1, CYLD, DAAM1, DBF4, DCBLD2, DCK, DDX21, DEFB134, DEPTOR, DFFA, DHODH, DLG2, DONSON, DPF3, DPY30, DPYS, DPYSL3, DRAM2, DRC3, DSG3, DUSP5, DUSP6, E2F2, E2F6, ECHDC2, EED, EEF1A2, EGFLAM, EGFR, EIF2AK2, EIF3B, ELL, ELOA, EMCN, EMP2, ENDOU, EPHA1, EPHA7, EPOR, ERFE, ERICH5, ESPL1, ETNK1, ETS2, ETV7, EXT1, EZR, F2RL1, F3, FAM161A, FAM219B, FANCE, FBXO10, FDFT1, FEN1, FGGY, FJX1, FKBP4, FLNC, FOCAD, FOXD1, FOXO4, FSAF1, FSCN1, FSTL3, FTL, FXR1, GADD45B, GALNT6, GALR3, GAPDH, GAS1, GATA6, GBP1, GDF3, GFPT1, GLCCI1, GLDC, GOT2, GPATCH2L, GSTZ1, GZMK, H2AC13, H2AX, H4C5, H4C8, H6PD, HCRT, HELZ, HLA-C, HMG20A, HMMR, HOOK3, HPD, HSD11B1, HSPA5, HSPD1, HTR7, ICAM2, ID2, ID4, IDE, IFI30, IFIT3, IFIT5, IFT122, IGLL1, IKZF1, IL13, IL20RB, IL27RA, ILK, IMPA2, INHBA, INSR, IRF1, IRF8, ISYNA1, ITGB1, ITPKB, ITPRIPL2, JAZF1, JPH1, KCNC1, KCNN2, KDR, KIAA0930, KIF4A, KISS1R, KLHL20, KLK6, KMO, KMT2A, KMT5B, KRT14, KRT15, KRT5, KRT85, KRTAP21-1, KXD1, LAMA3, LARS2, LBX1, LDAH, LGALS1, LGALS3, LHFPL1, LIMK2, LIN28B, LIPC, LMNB2, LMO2, LPAR2, LPIN2, LRAT, LRIF1, LSP1, LTBP3, LYG1, MACF1, MAD1L1, MAOA, MAP1LC3B, MAPK8IP2, MAVS, MCL1, MCM4, MDFIC, MECOM, MED13, MFAP3, MFAP4, MFSD6, MGAT1, MINDY2, MKNK1, MMUT, MPEG1, MRPS14, MS4A6A, MSH6, MTA3, MTF2, MTFP1, MTHFD1L, MUC16, MVK, MYF6, MYO1C, MYOC, MYOD1, NADK2, NAMPT, NCAPG2, NCAPH, NCOA2, NDUFA2, NEBL, NECAB3, NEDD1, NEURL4, NFAT5, NFKBIZ, NIM1K, NLRP1, NMBR, NMT1, NOL6, NQO2, NUDT2, NUP98, OCA2, OR4S2, OR6B2, OR8G5, ORC1, OSTF1, OXR1, P2RY11, P4HB, PADI4, PAGR1, PAN3, PAPOLA, PARD6A, PARK7, PAX3, PBX3, PCCA, PCK2, PCLAF, PDXK, PES1, PEX1, PEX7, PFN1, PGD, PGK1, PGLYRP2, PHTF1, PHTF2, PIERCE1, PIM1, PIP4K2C, PITPNC1, PIWIL2, PLAAT1, PLEKHH3, PLEKHO1, PLLP, PLOD1, PLPP5, PNMA1, POGLUT1, POLR2L, POLR3H, POU2AF1, PPM1L, PPP2R5C, PPRC1, PRG2, PRKCA, PRLR, PROCR, PROS1, PRPS2, PRRG4, PRSS12, PSD4, PSMA4, PSMC6, PSMD6, PSMD7, PTBP1, PTGS2, PTP4A3, PTPN13, PTPRZ1, PWWP2B, PYCR1, RAB20, RAB27A, RAB2A, RAB31, RAB3D, RABAC1, RAD54B, RAMP2, RARB, RARG, RASA4, RBMX, REV1, RFC4, RGCC, RGS10, RGS14, RND3, RNF10, RPL19, RPL21, RPL37, RPL7, RPN2, RPS12, RPS14, RPS6KA3, RRBP1, RTN4R, RUNDC1, RYR3, SAMM50, SAR1B, SCN4B, SCOC, SCRIB, SCRN1, SDCBP2, SDHD, SELP, SEMA3C, SEMA4A, SEMA4B, SERINC1, SERPINB1, SESN1, SFI1, SGPL1, SH3BGRL, SHC2, SHOC2, SLC17A7, SLC18A2, SLC26A4, SLC31A1, SLC35D3, SLC38A2, SLC39A12, SLC39A4, SLC44A1, SLC4A1AP, SLC67A2, SLCO4C1, SLIT1, SMAD7, SMARCC1, SMG1, SNAP23, SNRPD2, SNU13, SNX1, SNX7, SOCS1, SORL1, SPAG4, SPANXC, SPOCK1, SREBF1, SRRM1, ST14, ST3GAL1, STARD13, STBD1, STC1, STX11, SUPT6H, SYMPK, SYNC, SYNJ2BP, SYTL1, TACSTD2, TADA3, TAF9, TAGLN2, TAOK1, TBC1D1, TBXT, TFAM, TFAP4, TGFB2, TGFBRAP1, TGIF1, TGM2, TIMM10, TIMM50, TIMP3, TJP1, TLK1, TMEM168, TMEM176A, TMEM67, TMPRSS2, TNC, TNFRSF12A, TNPO2, TOP2A, TOR1AIP1, TPM1, TRAK1, TRIM16, TRIM31, TRMT6, TRMT9B, TRRAP, TSC2, TSGA13, TSHB, TSLIG3A, TSPAN4, TTF2, TTYH2, TUSC3, TYRP1, UBA52, UBAP2, UBAP2L, UBASH3A, UBASH3B, UBOX5, UNC5B, USP13, USP36, UTF1, VAMP8, VAV1, VEZT, VHL, VN1R3, VSIG2, VWA5A, WARS1, WASF1, WASL, WDR3, WDR73, WNK1, WNT5B, WRNIP1, YWHAZ, ZDHHC12, ZDHHC2, ZFAND1, ZFPM2, ZFR, ZMAT3, ZMYM1, ZNF185, ZNF232, ZNF276, ZNF493, ZNF518A, ZNF581, ZNF605, ZWINT, ZXDB

Column: ADVS-8-2101458-s006.xlsx-S_Table_8_1_TCGA-Unnamed_197
Caption: Supporting Table 8.1  Click here for additional data file
Genes (578): ABCC4, ABCC5, ABHD8, ACSL1, ACSL3, ACVRL1, ADAM20, ADAMTS2, AFF3, AGAP1, AHNAK, AKAP12, AKT2, ALCAM, ALDH1L1, ALDH3B2, ALDOA, ALPK2, AMFR, ANGEL1, ANGPTL2, ANKRD12, APC, APLP2, ARF4, ARFGEF1, ARG2, ARHGAP45, ARIH1, ARL1, ARL4A, ARL6IP5, ARPC5L, ASMTL, ATE1, ATF7IP, ATG14, ATP5F1C, ATRAID, ATXN1, AUTS2, AVIL, AZIN1, BAALC, BARX1, BASP1, BAZ1A, BCL2A1, BLOC1S6, BLVRA, BMI1, BTBD10, BTRC, BUB1B, BUB3, C3, CABLES1, CAD, CBLB, CBLC, CC2D2B, CCDC85B, CCDC88B, CCDC88C, CCNA2, CCR10, CD6, CDC42, CDCA7, CDH10, CDH19, CDH8, CDK16, CDKN2C, CEACAM5, CEBPE, CELF1, CENPP, CEP15, CEP85, CFLAR, CHMP4C, CHRFAM7A, CHRM5, CHRNA9, CITED2, CLDN15, CLDN4, CLHC1, CLINT1, CLIP1, CMC4, CNEP1R1, CNN1, COL10A1, COL5A1, COPS8, COX7A1, CPAP, CRISPLD1, CROT, CSAD, CSRP2, CTDSPL, CTSD, CXCL5, DAB2, DAD1, DAGLA, DCAF7, DCAKD, DCTN4, DDIT3, DDX18, DENND2C, DEPTOR, DGKA, DKK2, DNASE2B, DOCK11, DOK2, DOLK, DPP6, DPT, DPY19L2, DRAM1, DST, DUSP2, DYRK1B, ECHS1, EDAR, EDRF1, EEF2K, EFHC1, EFNA3, EFS, EGLN1, EGR1, EHBP1L1, EIF4G2, EIF5A, ELANE, ELOVL6, EN1, ENG, ENOX2, ENY2, EPHA8, ERI2, ERO1A, ETNK1, EXO5, EXOC8, F13A1, FABP1, FABP7, FAM110C, FAM117A, FAM90A10, FANCA, FANCI, FBN2, FCHSD2, FEM1B, FHL2, FOS, FOXD1, FOXD4L4, FOXN3, FRK, FSCN1, FUBP1, GALC, GALR3, GAS1, GATM, GBE1, GCHFR, GCLC, GINS2, GLS, GMDS, GMPR, GNB4, GOT2, GPC1, GPI, GPM6B, GPR146, GPR18, GPSM2, GRIP2, GRPEL1, GRSF1, GSDMD, GSK3B, GSN, GSTM5, GZMA, H1-2, H2AC13, H2BC9, H4C2, HADHB, HAS3, HCK, HDAC1, HEBP1, HELLS, HIPK2, HLA-DQB2, HLF, HMGN1, HOMER3, HOXA6, HOXB2, HOXD10, HPF1, HS3ST1, HSD17B10, HSPB1, HSPB8, HUWE1, IAPP, ICAM1, ID3, IDH1, IFFO1, IFI35, IFIH1, IFNL1, IGF1, IGF2R, IGFBP6, IGFBP7, IL15, IL1R2, IL33, IL4R, INSIG1, IPCEF1, IRAK1, IRF2, IRS1, ITGB7, JAK1, JMJD1C, JUNB, KATNBL1, KCNS3, KDM4B, KDSR, KIDINS220, KIF2A, KIRREL2, KLF4, KLHL21, KLK7, LBR, LCA5L, LDHB, LGALS3, LIMA1, LONRF2, LRP2BP, LRRC8D, LTBP4, LURAP1L, LY96, LYSMD3, MAD2L2, MAGEH1, MALL, MAP3K1, MAP3K2, MAP3K5, MAP3K9, MAPK1, MASTL, MBD2, MBD6, MBOAT2, MECR, MED9, MEPCE, MGAT2, MIA3, MIOS, MLANA, MLEC, MLLT6, MMP23B, MMP9, MMS22L, MON1A, MPDZ, MR1, MRPS11, MRPS12, MRPS18C, MSC, MSL3, MST1R, MTMR3, MYF5, MYL9, MYOG, MYORG, NAA16, NAPEPLD, NCF4, NDUFS8, NEDD4L, NFKB1, NFKBIA, NGEF, NME1, NOX4, NPC2, NPR3, NRAS, NSUN2, NT5C3A, NTN1, NTN4, NTRK1, NUDT3, NUP214, OASL, OPCML, OPN4, OR12D3, OR4C6, OR52K1, OSBPL8, OSR2, PAF1, PANK2, PARP2, PARS2, PASK, PBX1, PBX3, PC, PCDHGB3, PCK2, PCNA, PCSK1, PDC, PDGFA, PDGFRA, PDZK1, PEA15, PES1, PEX6, PFN2, PHC1, PHGDH, PHLDA1, PHOX2A, PHYH, PID1, PIGC, PIGL, PIK3IP1, PIK3R2, PIP5K1A, PKN2, PKP2, PLAT, PLK5, PLXNC1, PMM1, POLR2B, POM121L12, POP5, POU3F3, POU3F4, PPAN, PPARA, PPBP, PPFIA1, PPME1, PPP1R11, PPP1R14C, PPP1R14D, PPP1R16B, PPP1R1A, PPP2R5B, PPP2R5D, PPP3CC, PRC1, PRDM2, PRICKLE1, PRL, PRMT1, PRMT2, PRSS2, PRXL2B, PSAT1, PSD3, PSG3, PSMB1, PSMD1, PSMG1, PTGER4, PTHLH, PTPN18, RAB29, RAB31, RAB33A, RAB4A, RABEP2, RAD51, RADX, RAET1E, RALGDS, RAPH1, RASSF7, RBL1, REEP3, REL, RERE, RFC3, RFXAP, RGS2, RGS4, RGS8, RHAG, RIIAD1, RIPOR2, RND2, RND3, RNF126, RNF19B, ROBO1, ROBO3, RPL23A, RPL24, RPL37A, RPL8, RPRD1A, RPS13, RPS23, RPS25, RPS6KA1, RRBP1, RRP12, RTP4, S100B, SCRT1, SCUBE2, SEC31A, SEH1L, SELENON, SEMG1, SERPINE1, SF1, SFPQ, SFXN3, SIRAL2, SKAP2, SKIL, SLC15A2, SLC16A3, SLC20A1, SLC26A6, SLC27A1, SLC38A11, SLC67A2, SLC6A14, SLC6A2, SLCO4A1, SLF1, SMIM14, SNRNP40, SOCS1, SOCS3, SOHLH2, SOX9, SPAG1, SPINT2, SPP1, SPTBN2, SRSF5, SSBP2, ST13, STOM, STOML3, STOX1, STXBP4, STXBP5L, SULT1A1, SYCP2, SYNCRIP, SYNPO, SYNPR, SYT1, TAAR9, TAB3, TAF1C, TAL1, TAOK1, TARBP2, TARP, TBC1D2B, TCTN2, TEAD4, TENT5C, TERF2IP, TFB2M, THRSP, TIMP3, TIPE1, TLCD4, TMEFF2, TMEM115, TMEM120A, TMEM150A, TMEM171, TMEM255A, TMEM45B, TMSB10, TNFRSF1B, TNIP1, TP53, TPPP, TPTE, TRAM1, TRIM21, TRIM28, TRIM36, TRIM56, TSC22D1, TSC22D3, TSPAN3, TSPAN31, TST, TUBA4A, TUBB2B, TUBB3, TXNDC11, TYMS, UBP1, UBXN2B, UMPS, UNG, UQCRFS1, USP13, USP6NL, USP7, VAT1, VCL, VEGFC, VWA5B1, WARS1, WARS2, WDR62, WNT5B, WNT7B, XAF1, XBP1, XRCC4, XTBD1, YAF2, YAP1, YPEL2, YRDC, ZBTB20, ZFP36L1, ZMYND11, ZNF235, ZNF24, ZNF521, ZNF532, ZNF84, ZNF91, ZW10

Column: ADVS-8-2101458-s006.xlsx-S_Table_8_1_TCGA-Unnamed_198
Caption: Supporting Table 8.1  Click here for additional data file
Genes (569): AAK1, ABCA12, ABRAXAS2, ABTB2, ACHE, ACTR3, ADAM21, ADAM8, ADAM9, ADD3, ADH5, ADM, AKR1B10, ALDH1A1, AMFR, ANAPC15, ANGPT2, ANGPTL4, ANXA1, ANXA11, ANXA8L1, AP1B1, AP1G2, APC2, APOBR, ARHGEF12, ARHGEF3, ARL4C, ART1, ASB9, ATF5, ATP2B1, ATXN1, B3GALNT1, B4GALNT4, BACE2, BASP1, BCAR3, BDH1, BDNF, BEX4, BIK, BLMH, BMERB1, BPHL, BRINP3, BRPF3, BUB3, C1QA, C1QTNF7, C1orf53, C1orf54, C21orf91, C3orf52, C5AR1, CA8, CACNA2D2, CALR, CAP1, CAPZB, CCDC121, CCDC93, CCKBR, CCNE2, CCNF, CCR1, CD2, CD38, CD47, CDA, CDC23, CDC42, CDC42SE1, CDK2, CDKL3, CDKN3, CDO1, CEACAM1, CELF4, CENPH, CENPM, CEP97, CETN2, CHL1, CHRAC1, CHRNG, CLDN7, CNIH2, CNOT2, COL4A2, COL9A1, COTL1, CPEB4, CSE1L, CST3, CTBS, CTSF, CUEDC1, CXCL1, CXCL12, CXCL2, DCAF6, DDOST, DENND1A, DEPDC1, DGLUCY, DHX37, DKK1, DNA2, DOCK4, DPM1, DPYSL3, DPYSL4, DRAM1, DSC2, DUSP10, DYRK3, E2F1, EBNA1BP2, ECH1, EED, EFCAB6, EGFR, EGLN1, EHD1, EI24, EIF2S2, EIF3L, EIF4E3, ELK3, ELMOD1, EML2, EOLA1, EPHA2, EPN1, ERBB3, ERMP1, ESRP2, ETV5, EVPL, EXTL2, F2, FABP5, FAM131A, FAM181B, FAM234B, FAM43A, FANCD2, FBXO6, FCGR2C, FCN1, FCRLB, FGF22, FIBIN, FIP1L1, FJX1, FLG, FLI1, FLRT2, FLT1, FOSL2, FOXD1, FPR1, FST, FUCA1, FUCA2, FYB1, GABRE, GADD45A, GATA6, GFRA2, GHRHR, GJB4, GNAI3, GNG8, GNPTAB, GPAA1, GPER1, GRAMD2B, GREB1, GRK4, GSDME, GSTM1, GYPC, H2AZ2, H3-3B, H3C14, H3C7, H4C5, HBA2, HBB, HCAR2, HDAC2, HDAC4, HEY1, HIP1, HIP1R, HLA-DOA, HMGA1, HNRNPA3, HNRNPAB, HOXA1, HOXB3, HOXC13, HOXC8, HSPA5, HSPA8, ICAM2, IDI1, IFNA17, IFT80, IGF2BP1, IGSF3, IKBKE, IKBKG, IL10, IL15, IL16, IL6ST, IL7, IMMT, IMPA1, INO80B, IP6K1, IRF2BPL, IRF3, IRX5, ITGA3, ITGAL, ITGAV, ITGB8, ITIH4, JMJD6, KCNA2, KCNJ2, KCTD20, KDM7A, KIF11, KIF23, KIF2C, KIF5B, KIF5C, KLF8, KLHL4, KMO, KPNA1, KPNB1, LAGE3, LAMA1, LARP4, LARS1, LAT2, LBR, LEPROTL1, LGALS9, LGMN, LIMD1, LMAN1, LMBRD2, LMO4, LOXL1, LOXL2, LPAR6, LPIN1, LRPPRC, LRRC49, LRRIQ3, LSM1, LSP1, LY6G6C, LYN, MAD2L1, MAEL, MAGEF1, MAGEH1, MAP3K14, MAPK1, MARCKSL1, MCM3, MDP1, MEF2C, MEIS1, MEIS2, MEP1B, MFAP3L, MFN1, MGAT3, MID1, MIER3, MKRN1, MMP24, MMP3, MOB3B, MRAP2, MRPS15, MRPS18A, MS4A1, MSH2, MSRB1, MT1E, MT1F, MT1HL1, MTMR2, MUC1, MYCBP, MYL12A, MYO5B, MYO6, MYRIP, MZB1, NAGA, NAV2, NCAM1, NCAPH2, NDC80, NDUFA5, NFATC2IP, NFIX, NFKB1, NFKB2, NHEJ1, NOS1, NOTCH1, NPFF, NQO1, NRCAM, NUCKS1, NUP98, OCA2, ONECUT2, OPA1, OR52I1, OR5D14, OR5M9, OR6B3, ORC3, ORC6, OXCT1, PACSIN1, PAGR1, PAXBP1, PDE5A, PDGFRA, PDHB, PDLIM2, PEBP1, PEG3, PEX13, PEX26, PGR, PHC3, PHF5A, PIGB, PIK3CD, PIK3R3, PIP4K2A, PITPNB, PLBD1, PLD3, PLGRKT, PMAIP1, POLR1D, POLR1G, PPP2R5A, PPP2R5C, PPP2R5E, PPP3CC, PPY, PRDM5, PRELP, PRKACB, PRKAR1B, PRKD3, PRLH, PRLR, PRSS2, PRSS3, PRSS8, PSAT1, PSD4, PSMB1, PSMB10, PSMB3, PSMB5, PSMD2, PSMD8, PSME4, PSPH, PTCD1, PTGR1, PTP4A3, PTPN13, PTPRD, RAB9A, RAC3, RAE1, RAG1, RASSF2, RBKS, RBL2, RBM25, RBM39, RERG, RGL1, RGS20, RHD, RHOBTB3, RIF1, RIPK1, RNASE1, RND3, RNF138, RNF149, RNF6, RNF7, RORA, RPL38, RPS14, RPS6KA2, RRAS2, RSF1, RYR1, RYR2, S100A11, S1PR5, SAMD4A, SAP30, SART1, SAXO2, SCAF11, SCG2, SCOC, SCPEP1, SCRN2, SCUBE1, SEC61B, SEMA3C, SEMA7A, SFSWAP, SFT2D3, SGK1, SHC1, SIAH2, SIM2, SLC16A7, SLC1A4, SLC20A2, SLC22A4, SLC25A32, SLC25A37, SLC27A3, SLC32A1, SLC37A3, SLC3A2, SLC46A1, SLC9A4, SMAD3, SMIM14, SMTNL2, SMURF1, SNORC, SNTB1, SORBS2, SOX7, SPAG6, SPEM1, SPRR2B, SPRYD3, SPRYD7, SRPK1, SRPX2, SRSF10, SSNA1, ST13, ST3GAL5, STARD7, STK10, STX16, SUCNR1, SULF1, SURF2, SYNE4, TACC1, TAF5, TAP2, TARBP1, TBC1D23, TCEAL1, TCF7L1, TCTA, TERT, TES, TFEC, TGIF2LY, TGM2, THY1, TIAM1, TLE3, TLK1, TMC6, TMED2, TMEM131L, TMEM184A, TMEM245, TMEM38A, TMEM59, TMEM63A, TMEM86B, TMT1A, TNFAIP1, TNKS, TNR, TOR1AIP1, TPH2, TPI1, TPR, TREM1, TRIM37, TRIM44, TRIM59, TRPV1, TSHZ1, TSPAN13, TUBA1A, TUSC3, TXNDC16, UBA1, UBE2H, UBE2L6, UBOX5, UGCG, UNC5A, UNCX, UNG, UQCRC2, USP34, USP9X, UTP14A, UVRAG, VDAC3, VEGFA, VPS13C, VWA5B2, WARS1, WDR45B, WIPF1, WNT4, WNT7A, XPO6, YPEL5, YWHAB, ZBTB8A, ZC3H12C, ZC3H8, ZDHHC13, ZNF133, ZNF14, ZNF24, ZNF274, ZNF350, ZNF398, ZNF532, ZNF540, ZNF573, ZNF574, ZNF638, ZNF780B, ZNF800, ZRANB2
